Source: Rummagene, which extracts columns of genes from supplementary tables. Genes are given as human symbols even where the study used another organism, and not in the table's order.

Genes (276): KSR2, NANOG, SREBF1, TPR, MOB3A, MORC3, ADCK5, HMGB1, DGCR8, TP53, AR, ITPKB, XAF1, CXCL1, BRCA1, PIK3R5, FASTK, CAVIN1, TACC3, MAPKAPK5, AGT, KDM5B, CDKN1A, SP1, NR2E1, ABI3, ING1, STK32C, TLR3, IGFBP6, SIRT1, SOX5, MAP3K6, FXR1, ALOX15B, SIRT6, PIAS4, FOS, ID4, PEX19, DHCR24, PML, SYK, SLC13A3, P3H1, MAGOHB, ERRFI1, DEK, FBXO31, PROX1, ZNF148, SELENOH, MYC, HDAC4, NINJ1, RNASEL, PEBP1, CCN1, NFE2L2, RPS6KA6, ING2, TBX2, SENP2, ENDOG, GNG11, MAGEA2, TFAP4, SLC16A7, TERT, RB1, SMG1, RSL1D1, NEK4, GLB1, GKN1, TXNIP, CDKN2AIP, PRKCH, BLK, ITSN2, SMARCB1, CPEB1, BRD7, SPIN1, RBX1, FOXO3, CXCL8, STAT5B, GATA4, NUAK1, ASF1A, TNFSF13, PPM1B, MCL1, GAPDH, NOX4, CDKN2A, VEGFA, PTTG1, ATF7IP, PRPF19, PDZD2, AKT1, MATK, HRAS, SRC, CSNK1A1, SPOP, ACLY, KDM4A, MAP2K2, PPM1D, AXL, SIX1, PLA2R1, NEK1, DLX2, MVK, SOX2, SFN, PIK3C2A, MAPK12, PDCD10, CDK6, IGFBP3, SRSF1, CCND1, SOCS1, MCRS1, TFDP1, CDKN2B, SMARCA4, NTN4, ARPC1B, ETS1, LATS1, SENP7, NDRG1, TRPM8, WT1, POU5F1, CBX7, SNAI1, CDK4, HIVEP1, DUSP16, BRAF, PRKCD, WWP1, IFNG, RAF1, SIK1, YPEL3, CTNNAL1, PSMB5, PCGF2, STK40, MAP2K6, DUSP3, SMURF2, ITPK1, MXD4, ZFP36, AAK1, LIMK1, RBP2, CKB, ETS2, PIM1, PNPT1, MAP2K1, CDK2AP1, TGFB1I1, NEK6, MMP9, BMI1, CHEK1, IRF7, TMSB4X, TYK2, TRIM28, ATM, EHF, CDK1, HSPB2, PRMT6, PDIK1L, CIP2A, CDK18, SERPINE1, MAD2L1, KCNJ12, IRF3, WRN, TERF2, PBRM1, TP63, IL1A, G6PD, TOP1, TNFSF15, CBX8, NOTCH3, MYLK, PAK4, UBTD1, GRK6, CSNK2A1, LEO1, MAP3K7, AURKA, RAD21, PATZ1, DDB2, NADK, MAP2K7, MAST1, AKR1B1, IRF5, E2F1, PMVK, DPY30, BCL6, MAP4K1, USP1, HEPACAM, DHX9, HDAC1, LGALS3, RUVBL2, HSPA5, EPHA3, YAP1, CEBPB, POT1, SGK1, WNT2, RUNX1, SENP1, MECP2, MAGOH, SORBS2, WNT16, LIMA1, VENTX, MAPK14, IGFBP5, CENPA, PDPK1, SIN3B, SUPT5H, HJURP, ITGB4, BAG3, TXN, EZH2, ZMAT3, SOD1, EWSR1, PKM, KL, BLVRA, HK3, CDKN1C, MAP2K3, FOXM1, CAV1, CDKN1B, BTG3, ASPH, MDH1, PSMD14, BHLHE40, ID1, IGFBP1, OTX2
Column: Table2.DOCX-0-Gene_Symbol

Genes (8): HJURP, CHEK1, MAD2L1, CENPA, PTTG1, E2F1, AURKA, TACC3
Column: Table5.docx-0-Gene_Symbol; Table4.docx-0-Gene_Symbol

Genes (312): POF1B, EXO1, SCN7A, FBXO43, CTAG2, CALY, C11orf87, GRIN3A, TRPM3, CDH10, CD86, DYNC1I1, KIAA0319, SYNPR, MCM10, BIRC5, ATP1A2, ANGPTL7, NPPC, CDCA2, PTTG1, SLC18A2, TMEM163, ANKFN1, ZNF367, KIF6, RGS5, TPX2, PRUNE2, FOXD1, RGS9, ADCY2, ENTPD3, PTGIS, RAB3B, RPA4, HK2, IFNLR1, SHISA3, LRGUK, KNL1, ABCC4, BRCA2, RLN2, MED12L, PRPH, HBD, ABCA12, ADCYAP1, ECEL1, PRG4, RRM2, PTTG2, ASCL1, TAS2R41, SACK1D, CBLN1, E2F8, MC4R, NEIL3, PCLAF, SLC27A2, CD163L1, CSAG1, BLM, FLNC, SAPCD2, HOXC9, E2F1, NCAN, BUB1, SKA3, MAD2L1, CENPN, PDIA2, HS3ST5, ARPP21, PPP1R17, AURKB, OR4N4, KIF20A, LRRC2, TRIM54, FANCI, BAIAP3, NR4A2, CTAG1A, CCNB1, CDC45, CGNL1, RORB, SYT13, PGM2L1, NTRK1, PTH2R, DNER, UNC5D, H1-2, SOWAHA, PLP1, S100B, ADRB2, DTL, PPP2R2C, RHBDL3, CLCA2, PTPRZ1, MND1, GTSE1, OR4K17, TEX15, UBE2C, CENPE, GRID2, MAGEA2B, FAM111B, PLK4, CGB1, NSUN7, CEP55, CA10, H1-5, NPW, HS6ST3, KRT27, CRYBG2, LIX1, NKX6-2, NUP62CL, NUF2, LEMD1, IGF2BP1, KLF15, AURKA, OR51G1, ZNF695, KRT19, CCNB2, SKA1, NAV3, CLEC4E, CDC6, IGSF9, EPHA5, FABP1, ADGRG7, POU4F2, SLC22A4, KIRREL3, SLCO4A1, NCAPG, MYOT, ADAM7, ST6GAL2, MYBL2, KCNMB2, VSNL1, UHRF1, XKR4, CDH19, CDH18, DDC, DLX5, CCL19, ESCO2, DOCK3, KNDC1, EYA4, ITGAD, H2AC16, NMU, ERICH3, RBP4, PCOLCE2, LMO3, PCSK1, MPST, TACC3, TTC39A, E2F2, CABP7, KIF4A, VSTM2A, KCNJ6, LRRTM4, KIRREL2, CHEK1, MATN2, RUMY4, ZNF560, RAD51, TRIM59, PLCD4, PLXNC1, ASPM, CUX2, CCNA2, HJURP, AMIGO2, WSB1, COL20A1, BTC, PTGDS, NEK2, NRCAM, AKR1C1, PLCXD3, PMP22, ANO4, FAXDC2, CDKN3, ERCC6L, KCTD8, CENPA, MDGA1, FMO3, ATP2B4, HPCAL4, CDCA5, DGKB, CDH9, CCBE1, SCG2, SPC25, FGF10, TFAP2B, HP, TMEFF2, CENPF, PCDH20, ALB, PLXNA4, SLC1A5, BRIP1, RHBG, STK33, ABCA4, DNAH14, DLX6, GABRA5, PTPRH, SOX6, CDH12, FOXG1, DYDC2, E2F7, SLC30A3, PCSK2, MKI67, SHC3, CHD5, TICRR, MYOZ3, LRR1, TAFA1, TM4SF4, STEAP2, TK1, NAP1L2, AMPH, CDCA7, FSTL5, DIRAS3, IL7, AMBP, FEN1, GINS2, HOXC10, IL24, GTSF1, LRRC3B, PARPBP, NCAPH, ADCY1, KLRG2, SLC18A1, BUB1B, CAPS2, KIF18A, HPR, EFS, CRYGD, HASPIN, FAAP24, PKIB, NTS, DLGAP5, KIF15, KLHL1, MAP7, IRX5, SV2B, SPC24, TRMT9B, CENPU, TMEM255A, PHGDH, CDT1, SLC22A16, GCGR, ZFR2, LY6H, IL18, NXPH1, CLSPN, TAFA5, CEP152, CDC25C, EPB41L3, CHAF1A, TRPV2, CREG2
Column: Table3.DOCX-0-Gene_Symbol

Paper: PMC11317289
